Paper: PMC12000354
Source: Rummagene, which extracts columns of genes from supplementary tables. Genes are given as human symbols even where the study used another organism, and not in the table's order.

Column: 41419_2025_7641_MOESM6_ESM.docx-0-Gene
Genes (16): BCAT1 CCND1 CDH1 CDH2 CEP55 CHD1L EIF2AK3 ERBB2 GAPDH PHGDH S100A11 SNAI1 STC2 SULF2 VIM VRK1
